Paper: PMC12337117
Gene lists read by software from the paper's tables and supplementary files (Rummagene). Names were converted to human gene symbols, whatever the organism studied; row order is not kept.

Column: v1.xml-Table_3-Unnamed_1
Genes (16): APC, FOXE3, NOTCH3, NEFH, RASSF5, SEPTIN9, CDKL2, SFRP5, RASSF1, EFNB2, IGF2, ZIC1, TBX15, DRD4, INSYN2A, NSD1
